Paper: PMC7163308
Gene lists read by software from the paper's tables and supplementary files (Rummagene). Names were converted to human gene symbols, whatever the organism studied; row order is not kept.

Column: main.nxml--Gene
Caption: of all (likely) pathogenic variants in the most frequent MD genes are depicted in **Table 2**  Lifetime risk of the most frequent mitochondrial diseases per geneSPG7ACADMPOLGSLC22A5BTDACADVLCPT2TRMT5CLPBHADHACOQ8ACEP89LIPT1
Genes (13): CEP89, POLG, BTD, TRMT5, CPT2, HADHA, SPG7, CLPB, SLC22A5, ACADVL, LIPT1, ACADM, COQ8A

Column: mmc2.xlsx-306_Mito_Genes-MitoGene
Genes (276): COX4I2, SDHAF2, MRPL3, PITRM1, SURF1, MTFMT, MRM2, ETFB, SDHB, NDUFAF3, ATPAF2, PDHX, PNPT1, RRM2B, MECR, NDUFB8, GTPBP3, GFER, MT-ND4, ERAL1, COXFA4, FOXRED1, SLC25A38, GLRX5, LIPT1, CLPB, MT-ND4L, DLD, NDUFA2, MT-ATP6, PDP1, MRPL44, RMND1, GDAP1, IDH2, ACADSB, COQ4, LIPT2, COQ2, NDUFS4, WARS2, COA8, OPA1, SSBP1, HADHA, NDUFA9, NDUFB9, AIFM1, NARS2, NDUFA11, PUS1, NDUFS7, TIMMDC1, NFU1, NDUFAF2, PDSS1, NDUFS2, GFM2, NDUFA10, ETHE1, CYCS, SLC25A42, FH, CA5A, MT-ND1, NDUFS1, SLC25A32, ACADVL, TMEM65, TSFM, NDUFB10, L2HGDH, SLC25A4, NAXE, UQCRB, SCO2, MTPAP, MIPEP, MRPS16, MTRFR, ATP5F1E, MICOS13, KARS1, COX6A1, PPA2, COX15, SLC19A3, CEP89, SAMHD1, DGUOK, MPC1, COX10, MT-ND5, NUBPL, TRIT1, SDHC, HMGCL, HCCS, MT-CO2, LYRM4, VARS2, MT-ND6, SARS2, SLC25A20, SACS, COQ7, EARS2, SPG7, FDXR, PDHA1, CPT2, TK2, PDHB, ATAD3A, ECHS1, DLAT, DNA2, PET100, LARS2, BTD, SCO1, COQ9, COX8A, CYC1, MRPS7, MT-ND2, HSD17B10, POLG, PC, TRMU, SLC25A1, MFF, SLC25A46, UQCC3, PMPCA, RTN4IP1, PPOX, STAT2, MT-CO3, BOLA3, HADHB, COQ5, AFG3L2, HADH, FARS2, ACO2, TARS2, CLPP, TTC19, TMEM126B, TPK1, LIAS, ACADS, TIMM8A, MPV17, MRPL12, COX7B, HARS2, CHCHD10, TRMT10C, GFM1, HIBCH, SLC25A19, UQCC2, ISCA1, SFXN4, NDUFAF1, MSTO1, ISCU, SDHD, SLC25A3, COA5, MDH2, NFS1, COQ8A, SUCLG1, MGME1, SUCLA2, DARS2, PDK3, NDUFA13, ACAD9, UQCRC2, XPNPEP3, PARS2, RARS2, SLC25A13, UQCRQ, OXCT1, NDUFS3, ISCA2, NDUFV1, NDUFAF4, MARS2, HMGCS2, NDUFB3, SLC25A12, PANK2, ETFDH, TWNK, HLCS, NDUFS8, MICU1, SDHAF1, LYRM7, DNAJC19, IARS2, TUFM, TXN2, FLAD1, MRPS34, FASTKD2, IDH3B, PDSS2, NDUFV2, LONP1, NDUFS6, ETFA, TYMP, COX6B1, FXN, MRPS23, SLC22A5, IDH3A, QRSL1, COASY, FBXL4, ACAT1, HTRA2, POLG2, SERAC1, LRPPRC, AGK, ACADM, SLC25A26, YME1L1, HTT, MT-ATP8, COQ6, HSPD1, NADK2, TRNT1, TRMT5, COA6, COQ8B, YARS2, ELAC2, MT-CO1, MT-ND3, AARS2, RNASEH1, DNM1L, NDUFB11, MT-CYB, TACO1, C1QBP, IBA57, NSUN3, TIMM50, CARS2, CPT1A, MTO1, MRPS22, TMEM70, NDUFA1, BCS1L, ABAT, COX5A, FDX2, SDHA, D2HGDH, COA7, ATP5F1A, OPA3, NDUFA12, MFN2

Column: mmc2.xlsx-Tabelle2-MTPAP
Genes (30): MT-ND1, MT-CO2, SDHC, MT-ND5, MT-ND2, PDHA1, MT-ND6, MT-CO3, TIMM8A, MT-ND4, OPA1, SLC25A4, HCCS, MT-ATP6, NSUN3, MT-CYB, COX7B, PDK3, CHCHD10, PPOX, MT-ATP8, SDHAF2, MT-ND4L, SDHB, HSD17B10, AIFM1, MT-ND3, MT-CO1, DNA2, CYCS

Column: mmc4.xlsx-Tabelle1-Gene
Genes (249): NDUFA13, SAMHD1, NDUFA10, SLC25A26, GDAP1, IARS2, COASY, SDHAF1, MPV17, PDHX, COA6, LIAS, NDUFA9, ECHS1, MRPL12, SLC25A19, AFG3L2, SURF1, HARS2, COX4I2, NDUFAF6, ACADVL, MGME1, ACADS, CEP89, NDUFAF8, SLC25A13, ETFA, NAXE, ISCU, COX14, NDUFB8, GFM1, ETFB, MRPS23, MFF, IBA57, HADH, HMGCS2, FXN, NARS2, COQ5, MTFMT, HSPD1, SARS2, DNAJC19, HTRA2, MIPEP, PDSS2, NDUFA1, ACO2, NUBPL, SUCLA2, GFM2, RARS2, ABAT, COQ6, CA5A, HADHB, LYRM7, TTC19, VARS2, MTO1, GLRX5, COQ7, ATP5F1E, CPT2, COX15, SUCLG1, MDH2, BCS1L, FLAD1, PUS1, PDP1, MRPL3, FBXL4, ISCA1, ERAL1, LIPT2, PNPT1, MECR, FDXR, XPNPEP3, MRPS34, TRNT1, MICOS13, DLAT, C1QBP, FASTKD2, NDUFS6, TK2, TWNK, NDUFAF2, TRMU, NDUFB3, AGK, UQCC2, UQCRC2, STAT2, NSUN3, TPK1, IDH2, PMPCA, SPG7, COQ2, COA7, HIBCH, AARS2, TRIT1, CARS2, SLC25A32, TXN2, MTPAP, NDUFAF3, CLPP, COXFA4, COX10, MRPL44, LRPPRC, SDHD, ACADSB, SLC25A42, PITRM1, SLC25A1, RMND1, LONP1, DGUOK, MICU1, HTT, SLC22A5, COX8A, GFER, HMGCL, ETHE1, PDHB, NDUFB10, UQCRQ, NDUFS3, SSBP1, COQ9, HLCS, TRMT5, TSFM, LIPT1, IDH3A, NDUFA2, NDUFS4, SLC25A38, NDUFS8, TMEM65, ELAC2, COA5, ACAT1, FH, MPC1, SERAC1, FARS2, CPT1A, NFS1, COQ4, RTN4IP1, PPA2, SCO1, NADK2, SACS, MRM2, COQ8B, MRPS22, MRPS16, KARS1, SLC19A3, QRSL1, POLG, MRPS7, SLC25A3, ACADM, MTRFR, NDUFV1, COX5A, TACO1, COQ8A, RNASEH1, PARS2, COX6B1, EARS2, SLC25A20, D2HGDH, PET100, ATAD3A, YME1L1, NDUFA12, NDUFAF1, ATPAF2, MARS2, MFN2, ATP5F1A, CYC1, GTPBP3, COX20, UQCC3, CLPB, NDUFA11, RRM2B, LARS2, NDUFAF4, PC, SLC25A12, PANK2, OPA3, UQCRB, BTD, WARS2, NDUFB9, TMEM126B, IDH3B, TMEM70, TARS2, COA8, YARS2, SFXN4, TIMMDC1, ACAD9, L2HGDH, NDUFAF5, ETFDH, SDHA, PDSS1, DARS2, FOXRED1, TIMM50, TYMP, COX6A1, SCO2, LYRM4, TRMT10C, FDX2, NDUFS2, NDUFV2, SLC25A46, NDUFS1, TUFM, NDUFS7, DLD, DNM1L, OXCT1, ISCA2, NFU1, MSTO1, HADHA
